Paper: PMC4092108
Gene lists read by software from the paper's tables and supplementary files (Rummagene). Names were converted to human gene symbols, whatever the organism studied; row order is not kept.

Column: pone.0102183.pdf-3-Unnamed_4
Genes (5): GFPT1, BAAT, TCAF1, MMP12, ABAT
